Paper: PMC12187605
Source: Rummagene, which extracts columns of genes from supplementary tables. Genes are given as human symbols even where the study used another organism, and not in the table's order.

Column: Supplementaryfile1.docx-4-Gene_name
Genes (15): CCL3 CCL7 CCL8 CD68 CIDEA COX4I1 CXCL1 CXCL5 IL10 IL4R SOCS3 SOCS5 TBP TIMP1 UCP1
